Paper: PMC4669941
Source: Rummagene, which extracts columns of genes from supplementary tables. Genes are given as human symbols even where the study used another organism, and not in the table's order.

Column: main.nxml--Gene_names
Caption: top six proteins are ROBO4, AXL, S100A9, TFF2, ARSA, and GRN (Fig. 3D and **Table 1**)  The top 6 up-regulated proteins in urine samples from HCC patients. The value shown in the table is the quantification ratio (D/H) of peptides identified in urine from HCC patients (deuterium labeling) and normal controls (hydrogen labeling). The candidates were identified in at least 20 HCC urine sample pairs and the ratio of D/H > 1.5 were over 58%. p-Value was calculated by Wilcoxon signed-rank test with paired settingROBO4AXLS100A9TFF2ARSAGRN
Genes (6): ARSA AXL GRN ROBO4 S100A9 TFF2
